Paper: PMC9174057
Source: Rummagene, which extracts columns of genes from supplementary tables. Genes are given as human symbols even where the study used another organism, and not in the table's order.

Column: 41590_2022_1215_MOESM3_ESM.xlsx-Supplementary_Table_7-Unnamed_1
Caption: Supplementary Tables 1–7
Genes (28): CCL1, CCL2, CCL20, CCL28, CCL3, CCL4, CCL5, CCL7, CD40, CXCL1, CXCL10, CXCL12, CXCL14, CXCL16, CXCL17, CXCL2, CXCL3, CXCL5, CXCL8, CXCL9, IL10, IL17A, IL2, IL4, IL6, PPBP, S100A8, S100A9

Column: 41590_2022_1215_MOESM7_ESM.xlsx-Fig_4A-IL1b
Genes (26): CCL1, CCL2, CCL20, CCL3, CCL4, CCL5, CCL7, CD40, CXCL1, CXCL10, CXCL12, CXCL14, CXCL17, CXCL2, CXCL3, CXCL5, CXCL9, IL10, IL17A, IL2, IL4, IL6, PPBP, S100A8, S100A9, TGFB1
